Paper: PMC7021791 (part 5 of 5)
Source: Rummagene, which extracts columns of genes from supplementary tables. Genes are given as human symbols even where the study used another organism, and not in the table's order.

Column: 41467_2020_Article_14639.nxml--Unnamed_0
Caption: latter associations vanish when tumor purity is controlled for in the Cox model (Table **1**)  Comparative Cox regression analysis of IFNγ, T-cell infiltration, and IP expression in TCGA melanoma patientsIFNγCD8+ T-cellCD8ACD4CD3GMutational loadPSMB8PSMB9PSMB8/9
Genes (5): CD3G, PSMB8, PSMB9, CD4, CD8A
